Paper: PMC2855784
Gene lists read by software from the paper's tables and supplementary files (Rummagene). Names were converted to human gene symbols, whatever the organism studied; row order is not kept.

Column: v1.xml-Table_3-Gene
Genes (20): CACNA1A, SLC2A1, SCN1A, KCNA1, CHRNA2, KCNMA1, LGI1, PCDH19, ARX, ATP1A2, KCNQ2, GABRA1, SCN2A, GABRG2, STXBP1, KCNQ3, EFHC1, CHRNB2, CHRNA4, SCN1B

Column: v1.xml-Table_4-Gene_s; v1.xml-Table_5-Gene_s
Genes (6): SCN2A, SLC2A1, PCDH19, ARX, LGI1, SCN1A
